Paper: PMC11160793
Gene lists read by software from the paper's tables and supplementary files (Rummagene). Names were converted to human gene symbols, whatever the organism studied; row order is not kept.

Column: media-3.xlsx-Sheet_1-symbol
Genes (93): AAK1, ACLY, ACOT7, ACTA1, ACTB, ACTC1, ANK2, APOA1, AQP4, ATAD5, ATP5PD, ATP5PF, ATP6V1D, CALD1, CALR, CALU, CASQ2, CBS, CCDC51, CD99, CDY1, CHGB, CNBP, COX17, CWC15, DPEP3, E2F7, EFHD2, ERO1A, FCN1, FUBP1, GATB, GFAP, HACD3, HMGA1, HMSD, HNRNPC, HNRNPK, HNRNPL, HNRNPU, HOOK1, ILF2, JTB, KTN1, LDB3, LETM1, LMAN2, MAP1A, MAP1B, MAPT, MBP, MCFD2, MESD, MST1R, MYH6, MYH7, MYH9, MYL3, MYOZ2, NCAM1, NCAN, NEFH, NEFL, NEFM, NOP16, NPC2, NPM1, P4HB, PALM2AKAP2, PCDH1, PDIA4, PELP1, PLEC, PMPCB, PPP1R12B, PSMD6, PTBP1, PTGDS, SCN1A, SCN2A, SERPINA1, SFPQ, SNAP91, SNX17, SPTBN1, SRRT, SSBP1, TCAF1, TFF1, TNNI3, TNNT2, UTP18, XRCC5

Column: media-6.xlsx-Sheet_1-symbol
Genes (8): APOA1, CALR, CASQ2, EEF1A1, GUF1, MGAT3, NPAS4, SCN2A
